Source: Rummagene, which extracts columns of genes from supplementary tables. Genes are given as human symbols even where the study used another organism, and not in the table's order.

Genes (874): SLC35C1, NMRK1, GTF3C3, EIF2AK4, SNX20, RPL23, RIMS3, RC3H1, GLTP, DIDO1, RMP24, SLC24A3, DLL3, TKT, CEP170, FAM216A, ESAM, CDS1, NRGN, NUTF2, CNOT7, DPH3, PTPRT, YOD1, ADCY2, DCP1B, CORO1A, NEK1, DNAJC2, FBXO11, MMP9, ARFGAP3, COL8A2, ZNF484, DPYD, ATOX1, ADIPOR2, NPY2R, DGKZ, EN2, PSD, NUBPL, STARD3, FAM222A, EGR2, CADM3, HSPE1, GNE, MUC3A, CDADC1, PJA2, ELP1, TIE1, TAF5, TMEFF2, DPYSL5, BACH2, ALDOA, NFATC3, NCAPH, ELOVL7, TP53INP2, ATP6V0A2, FASTKD1, GABRA5, NPY, NCAM1, PCGF5, FIMP1, OXNAD1, C1orf216, GIGYF1, HOMER2, RERE, MYO1D, DDX27, BCL2L12, SLC25A27, TLE4, CREM, RNGTT, STAB1, ENOX1, TMEM214, ZBED4, SYT13, TEX264, SLC4A9, MEF2C, SNRNP35, GIGYF2, RGS14, CRELD2, PUF60, CKMT1A, ELAVL4, BAD, METTL21A, CASP4, SEMA3G, METTL9, GFOD1, SZT2, FANCI, CHADL, NDUFA13, CAPRIN1, PPP2R5B, PTPRF, DYSF, TTC12, NRG1, NISCH, MYT1L, YTHDF2, ARPP19, ANKS6, GABRB1, MSI2, XBP1, STARD9, PLPP5, HMGCR, DCST2, STK31, CENPT, MLXIP, RPAIN, SLC9A5, ST3GAL3, LRRN3, ZW10, CREBRF, TMIGD3, NIP7, ASH2L, BCL6, CNPPD1, SP1, AKAP5, ENG, ITSN2, TXNL4A, EIPR1, TFAP2E, UHRF1, C2orf69, SERHL2, C16orf89, EIF2AK1, CNTROB, SLC4A1AP, ADPRHL1, PRPF40A, UBXN7, MED19, KIF22, PCLO, PRDM11, TSNARE1, RTN4R, CDK5R1, TP53BP1, TMPRSS5, CNTNAP4, EMC10, ZNF365, MVK, TBC1D14, BABAM2, UBR3, FKBP1B, GANC, CHRNA3, HAPLN4, CTNNA1, EBNA1BP2, ZFP69B, FAXDC2, ALG8, SHISA5, APBA1, DAPL1, APH1A, DHRS7, EVI5, RANBP10, DENR, RBFA, LFNG, SLC25A22, TRIM35, RPS6KA4, INPP5D, NACC1, MARK2, CEBPZOS, MYL6B, RGS7BP, NRG2, TFDP1, CCZ1, NALCN, CACNA1I, RNF145, KYAT1, GPD1, FES, TINCR, UBE2Z, LRRC4B, CA14, ZMIZ2, ARHGEF17, CREB3L4, GMNN, PLD5, PCDHA11, RWDD2A, VPS29, LRRC4, ADGRB1, UFSP1, STRN, MAFK, LAG3, CHRM4, CTCF, MYL7, MED27, DHX35, SPATS2, PXMP4, CYP1B1, SREBF2, THOC7, DLG1, CCDC112, DLX1, NSD3, GRAMD1B, TCN2, SEMA6D, DPP6, EMB, ST13, UBP1, DGKH, ASTN1, IBTK, CNIH4, GMFB, HARBI1, CNTN2, EEF1D, CAPN2, RAD54L2, YWHAE, RSRC2, SIRPB1, FRMD4B, KIF21A, B3GAT1, SPTBN1, CLEC2L, SELENBP1, PRICKLE2, POC1A, ANP32E, STARD7, HTR7, PHF13, ADTRP, UGGT2, MITF, FMNL2, ABCC8, BDNF, PPM1F, HCN1, ACR, OGFOD2, UBE4A, KIAA0319, KIAA1143, DRG2, CACNB2, TBL1XR1, SFPQ, CDK12, RAB11FIP5, FNDC4, C15orf40, CCNDBP1, RAB2A, OSTM1, ME1, UFL1, ANKHD1, NUDCD3, CACNA1D, HDGFL3, AGO3, RPL12, ARHGAP1, CAPN3, PPIH, UTP20, GDPD3, PRSS35, GMIP, RAI1, RBKS, FOLH1, INIP, SMG6, PLK2, MYO5C, IFT38, PARP8, SPATA33, CDC40, SATB2, ACVR2A, CHMP1A, GPRC5B, PRKAR2A, PROCR, TTLL1, ABCD2, SH3GL3, LINGO1, DND1, SLC30A3, MSI1, SERPING1, IP6K2, CDO1, ANKRD28, DNER, TSC22D1, TEF, MAPK3, PGAP1, SLC5A10, DPYSL2, CDK2AP1, ADGRB3, AGO1, IGFN1, PPP1R13B, SDK1, KCNJ9, RTN1, AKAP6, NCDN, GRM1, YWHAB, GPM6A, WDSUB1, PLCH2, ZNF445, MIEF2, SLC29A4, TM6SF2, PRKCD, CUX2, SCN4B, NT5DC2, VPS9D1, GABRA4, QKI, RPL7L1, EIF3E, BRAF, PLB1, OTUD7B, CHRM3, GALK2, HNF1A, ACYP2, SETDB1, CYP17A1, TYW5, KCNQ5, PPP2CB, NOLC1, CSDE1, MED8, DLGAP3, PLXNB1, SNCA, PCDHB3, EXOC4, DNM2, SEMA4C, BBX, FSTL1, EGR4, RHOF, CHLSN, EFHD1, DOCK6, SLC10A4, EIF5, UBE2D2, CALHM2, THRB, SNX6, DNAJA1, CRY2, ARIH2, BEND6, CPEB1, ZSCAN2, GABRA2, CLHC1, PLXNC1, CHRNA4, KCNS3, TECPR2, ZNF721, SUSD1, VPS37B, SMTN, CHRNA2, EEF2K, DOC2A, OST4, NFKB1, KMT2A, HRAS, NDUFAF7, CALN1, GATAD2A, CDT1, ZMAT2, NUS1, ZNF577, CPNE7, SNX1, TRABD, SNORC, BSN, ADSL, TCF25, KCTD14, TIMM10, DLX2, CDK10, TAC3, FAM120A, NUP160, TM6SF1, ANKS1B, UNC5D, ZNRF3, ODF2, TDP2, NT5M, BNIP1, SLC68A1, L3HYPDH, ELAC2, YJEFN3, PRDX5, GRIA1, FXR1, SFXN5, IK, ZNF536, SHANK2, ATP1A2, TMX2, GGT1, ELL3, DRD2, MAPK1, ZDHHC2, EFL1, CROT, GALNT17, MSH6, ABCB1, RLBP1, LRRC56, FOXG1, MOB3A, WDR17, CCDC6, PHF24, HYKK, FSIP1, NINJ1, CTDP1, KCNJ10, DZIP1, NCAN, XRCC3, RNF10, NSUN6, MFAP3, DYNC1I2, GSTK1, SORCS3, DBNDD1, MSL2, SP3, GABBR2, CCP110, HIPK2, REEP2, FAAP100, NT5C3A, TCF20, SMARCD1, FAM135A, SNX32, UBXN6, KMT2E, TNR, SUGCT, ISG20, SP4, MARCKS, LY6E, SPIRE2, SHANK3, ROBO1, ERRFI1, EPB41, IDUA, SLC7A6OS, FIP1L1, PEA15, VWA8, UQCRC1, KCNN1, CCNL2, RNF168, SEMA4A, CAMK2B, PPP2R3A, PCBP2, SIKE1, SLC39A3, CNNM2, ZC3H7B, KIAA1549, PEX5L, RUNDC3B, DISP2, NCOA6, MANBA, DYNLRB1, EPN2, MLEC, PRPH2, TPGS2, IGF2BP2, CBX6, B9D1, AGBL4, VPS45, TDRD6, GLT8D1, MACROD1, IRF3, GPR135, MON1A, AP3B2, SEMA6A, PACSIN3, COL6A2, ECSCR, ACE, ZDHHC5, TRIM8, DENND6B, SLC3A2, INA, UNC119B, SPPL2B, MYO16, PIM3, CTNNA2, PCGF3, CXXC5, CERS5, TCHP, LRCH1, BORCS7, RELA, HS6ST3, LDB1, REEP3, SPATA2L, MTMR11, SMAP1, LY6H, CDC42BPB, LIN7B, ADAMTS7, NPTX1, USH1C, CGREF1, PAPSS1, SLC25A20, MORF4L1, SLC43A2, TRPM3, SRR, FMN1, PPM1G, SMIM12, DOT1L, ZNF276, SPNS3, SIAE, IL6R, DEAF1, DGCR6L, GLDC, RGS16, MKLN1, PTK2B, TMTC1, LRRTM2, RBM26, TCTN1, MAPK8IP1, ARRDC3, KLC4, GLIPR2, CARD19, ATPAF2, ZNF589, PARD3, MRPS14, KCNAB3, HSPA9, SRP14, CALB2, PPIB, ARMC1, DDHD2, PSME4, ZNF644, ELOVL1, SDCCAG8, TEX9, TMEM59L, AFF1, CDAN1, ADAM15, ZNF608, DDB2, DNAJA3, TCAIM, NUDT1, PENK, TTYH3, GPATCH11, USP31, MROH5, PSMB10, SUMO2, RPS13, KCNH3, MTHFD2, QRICH1, RAB10, DYM, CBFA2T3, SNX8, MRPL47, CERS6, SPPL3, NUP50, MIS12, SIMC1, ZNF442, CTRL, RTKN, CHEK2, PDIA3, ZCCHC7, BTBD7, ZBTB18, ARNT2, DNAJC3, WIPI2, CBR4, ADGRV1, ADGRL3, PBX3, KLHDC8B, SLC9B2, B3GALT1, PGM3, RRP7A, CELSR3, GRM3, SPATS2L, DLGAP2, LPAR2, NPTXR, TPM3, ABHD2, NUCB2, SH3RF1, PREX1, PPP2R2C, MYBPC3, GSTO1, MAP3K11, SIPA1L1, ABHD5, RILP, HPF1, ARSA, NUDCD1, RILPL2, NUP88, GABRG2, UBXN2B, ORC5, ANK3, IFT172, SPECC1, SUFU, CHRM1, SCARF1, TEKT2, LAMA4, KCTD13, DERL2, TMEM127, ACTL6B, KDM3B, NDUFS5, HSD17B4, GPR156, MOCS1, HIVEP1, DGKI, PPM1M, ALDH1L2, ADAM22, MYEF2, KCNN3, LARP1, PLCL1, ZBTB48, PPP1R1B, MTCH2, MAP3K12, GOLGA4, KDM4B, GPR88, DNAH7, COL18A1, PRPF8, PARN, DBF4, MVP, UBE2D3, PSMB2, RYR1, RASIP1, CDH11, RRP9, WDR82, ALAS1, PUM1, ARSB, NRCAM, MYO15A, EHD1, CUL2, CCDC51, SLC19A1, PYCR3, PPTC7, FOXO1, ADAMTS8, TRPC4, KLHL21, PKNOX2, PIGM, SPHK1, RAB3C, ARPC3, RINT1, PBRM1, HIP1R, EFNA5, SLC39A8, PCNX1, CNPY3, RPA1, LONRF1, TNRC18, CTDSPL, DIABLO, PYGL, PTPRZ1, PEX16, BRWD1, MRPS33, ETF1, ZCCHC8, ZFYVE21, SLC7A6, INPP4B, ARL5B, ERC1, SPTSSB, SLC5A6, PLD6, USP13, TRAIP, ZSCAN29, KCNC1, SPINK8, KATNB1, KNTC1, KCNS1, PLEKHB1, PMM1, PBX1, GOPC, CSNK1G1, MAZ, GSDME, TMCO6, ZBTB44, PCBP4, RHBDL3, FGR, AATF, SRF, GLS2, FOXP1, BRINP3, METTL5, CRTC2, KSR2, NDFIP2, PITPNM2, RORA, AP3D1, PTBP2, SPATA24, MYH15, HSP90B1, PHF2, DNAJB5, P2RX3, PRKD1, AGBL5, SLC9D1, PACSIN2, PPP2R3C, PRKAB2, AQP6, CCDC117, INTS3, PLPBP, DENND4B, LRRN2, SYT5, ELFN1, GID4
Column: S0033291725102006sup001.xlsx-Table_S16-Table_S16_Result_genes_associated_with_resting-state_brain_activity_alterations_in_schizophrenia_in_high-risk_stage

Genes (845): METTL15, PLCL1, RASL12, DLX2, DIABLO, LSM1, EIF2AK1, OSBPL3, DERL2, INA, TPGS2, MICALL2, CARD19, NDUFAF3, DLX1, ZNRF3, CDK12, FGD3, GRM3, DHH, HSDL2, P2RX3, GATAD2A, FBXO11, TMTC1, NACC1, PTCRA, MANBA, USP6, AKT3, RPL23, SPATA33, WIPI2, TMEM178B, SDK1, ZDHHC5, METTL9, GFOD1, SLC39A8, LRP1, SLC5A6, RBX1, RPS13, SIRT5, RAB11FIP5, TBC1D15, MARCKS, SNRNP35, DYM, HNF1A, FBXO25, PCGF3, HPF1, CTSF, CDH22, TRMT61A, ELAC2, ALG12, DBF4, NPTX1, PEX5L, LRCH1, COL6A2, ZNF354C, ZBTB44, TBL1XR1, GPD1, RPL13, RIPOR1, IL17REL, CREM, DGCR8, DEAF1, SLC30A3, SPECC1, SLC29A4, DNAJB13, GPR88, EGR2, ENOX1, ADSL, CNMD, TRIP6, MOCS1, ADGRB3, DBNDD1, TP53BP1, RERE, FANCI, ERC1, SIRPB1, ZNF577, CHEK2, RNF216, LY6E, FOXP1, SUFU, SCARF1, SV2A, IER5L, ADAMTS8, MVK, CCDC85B, USH1C, LINGO1, IFT57, MED27, SECISBP2L, OTOF, ATP6V0A2, GABRA5, RLBP1, DPYSL5, SDCCAG8, DDX55, HID1, HMGCR, TMEM120B, ECSCR, MAPK1, YWHAB, DLGAP2, XRCC3, POFUT2, CDADC1, COPS3, GABRG2, L3HYPDH, UBP1, AGBL5, TEX9, DCST2, TIMM9, MTCH2, MARK3, SLC4A9, CYP1B1, MED8, SLC68A1, SMTN, AMBRA1, USP4, PGAP1, KCNJ9, ABHD5, AGO1, ARRDC3, MUC3A, FAM135B, CNOT7, LDB1, IGFN1, NRBF2, ERBB4, TFR2, CTDP1, FAM171A1, WDTC1, B3GAT1, FANCL, ELOVL7, TINCR, RGS16, PENK, EBNA1BP2, CLEC2L, PROCR, KCNS1, UHRF1, VWA8, ALAS1, GPR156, IL6R, SPHK1, OST4, ARL3, CBFA2T3, CLU, DND1, AKAP6, ALMS1, VPS4A, LTBP3, ORC4, THUMPD3, CISD2, CDS1, SLC27A3, ERBB2, ATG16L1, TSC22D1, STIP1, EFL1, SH3RF1, TCF4, PLEKHO1, SPINK8, TRPC4, HERC1, DHX35, ACACA, SLC5A10, HSP90B1, TMEM219, CGREF1, RAB2A, CRELD2, WDSUB1, SMARCD1, EMC2, TMEM232, LRRN3, LRRTM2, GABBR2, NAGA, KLC1, PRICKLE2, VPS37B, GCM1, MROH5, GRAMD1B, DTNA, ACYP2, UBE2D2, SUMO2, DLGAP3, TLE4, ADGRV1, CLP1, SRF, KCTD13, SNTB2, NUDT1, SPCS1, EEF2K, LRRN2, ACVR2A, GSTK1, SPCS3, CREBRF, CDT1, UQCRC1, PPP2R2C, SCFD2, APBB3, RANBP10, CHRNA2, TRPS1, HP1BP3, TANC1, ABCB1, SLC7A6OS, MARK2, PPP2R3C, FNDC4, RBM6, IMPDH2, SRR, DAAM1, MFAP4, ACTR5, GABRA4, TM6SF1, SNPH, ACE, NINJ1, TRABD, PANX3, ITCH, PHGR1, TEF, KDM4A, PLPP5, GABRA2, ADAMTS2, FGR, FAM216A, SFMBT1, MORF4L1, THRB, STAT6, SEMA3G, TPM3, TRPM7, SNX32, CHRM1, GLI4, CXXC5, TKT, METTL21A, INTS3, ACO2, PCGF5, CORO1A, BDNF, SCNN1B, TRAF3IP2, ZNF638, GLG1, ANKRD28, PPP2R2B, ZBTB37, SOX2, ZFP69B, MEF2C, RGS14, KIF21A, ADAM22, PLCL2, SH3GL3, NPC1L1, VPS33A, FIP1L1, DAG1, TMEM161A, SLC9B2, PMM1, CDH11, NCK1, NCKIPSD, CCDC92, KCNB1, MAP3K9, YTHDF2, RILP, ADPRHL1, PPP1R16B, TXNL4A, RPL7L1, KCNAB3, RRP7A, EHD1, SYT5, ZSCAN2, ELFN1, CAMK2B, YPEL3, ATP1A2, HARBI1, SFPQ, SREBF1, NCDN, DRC4, TIMM10, C2orf69, IVD, CCDC51, UBE3D, RHBDL3, ANK3, ZNF407, PEA15, CASP4, JAML, SHMT2, ANKS1B, DHRS7, CPNE7, TOM1L2, ZNF276, FKBP1B, CTNNA2, STRN, KCNC1, MIEF2, TEKT2, HSPA9, FAM221A, UBR3, SRRT, ZFHX3, CDCA5, TGFBR2, AATF, CTDSPL, CD14, NCOR2, KCNN1, CSK, PCLO, UBE2D3, RHOF, CKB, KDM3B, GPM6A, BCL6, SLC32A1, PBRM1, TIE1, PTPRU, NISCH, CLCN3, SHISA5, CDK2AP1, NPTXR, SSH1, UBXN2B, PRSS35, USP31, WDR17, JMJD1C, PXMP4, SPNS3, NRBP1, SIPA1L3, PTPRZ1, HIP1R, DGKH, ADTRP, SIAE, SLC7A6, FGFR1, KIAA1549, CBR4, DNAJC15, TRIP4, GLS2, KLHL21, PARK7, FXR1, PTP4A3, TTBK1, MTHFD2, MKLN1, ITSN2, LRRC56, ZNF141, KNOP1, SP1, PLXNA2, AGAP1, CACYBP, SLC43A2, EEF1A2, MYO15A, KIF22, PDE4D, NT5C3A, ZMAT2, LIN7B, MYBPC3, NUP188, NEK4, ZSWIM6, TCHP, IRF3, PRKD1, PRKCD, PTBP2, NPAS3, SFXN5, NARS2, TM6SF2, CRY2, CNTNAP4, NRGN, RCBTB1, POLM, NT5M, PTPRF, CCDC112, DDX59, DONSON, HCN1, PNPLA7, ASTN1, DSCAML1, RBM26, HRAS, TOX, TMCO6, NRG1, FUT8, GRIA1, CCDC68, PUM1, CEP170, CILP2, MSI2, FAM120A, CERS5, PSD, ARPC3, ARHGAP1, GOPC, ZNF592, ARL5B, PRRG2, RILPL2, CDC20, AHCY, SERPING1, COL18A1, FOXO1, GPATCH11, ANKRD36C, LAG3, FBXW11, PSMG1, FSIP1, NPY, CNNM3, ABCC8, TYW1B, TCTN1, TCN2, NDUFA13, SPDYE1, PCNX1, ST3GAL3, TNRC18, LY6H, ZMIZ2, SNX1, GLYCTK, ELAVL4, RPL12, IKZF2, USP13, TRPM3, TBC1D14, CSDE1, MYO1C, SELENOH, SP7, MAMSTR, ADGRL3, GMNN, MOB3A, NQO1, NGEF, SPTSSB, GLDC, ADCY2, RWDD2A, MAPK3, WDR82, SIKE1, PHF24, PCNX3, CCDC6, DNAJC2, MACROD1, NUP88, SMIM12, PPDPF, ZNF721, YRDC, BCL7A, CDO1, SEMA6A, RHBDD3, PLB1, DPH3, MYL7, SHANK2, PARN, CCDC117, RASGRF1, SZT2, ITPR1, TMEM127, KCNN3, ALDH1L2, VPS29, ZNF106, CERS6, CDC23, ANP32E, ANKFY1, KLC4, PARP8, CHRNA4, GALNS, PCDHB2, MAPK7, ST14, ABCD2, RPS17, GDPD3, ANKRD13A, SLC8A3, HCN4, HARS2, ZNF93, ZDHHC2, HIPK2, AKAP5, EVPLL, TAC3, ADAR, BORCS7, AKAP1, FMN1, TDP2, BEND6, COX8A, RSRC2, FIMP1, PLPBP, MRPS24, REEP2, ZNF644, ACOX1, RFT1, CREBBP, YJEFN3, STK31, ENG, DNAJB5, NRP1, DGKI, RBKS, INTS1, TFDP1, ZDHHC8, ADAMTSL3, AQP6, ALG8, CCNDBP1, ARNT2, RUNDC3B, RPS6KA4, MAGI2, SHANK3, NCOA6, CHLSN, PITPNM2, SLC61A1, HAPLN4, PDE6B, RTN4R, LARP1, PLA2G15, NTN5, THRAP3, PARD3, PSMB10, NSD3, EDEM3, BBS5, NT5DC2, CNNM2, DRD2, TYW5, ST13, FTCDNL1, CPEB1, MRPL47, ZW10, NUBPL, SNORC, PLK2, SCARB1, FDFT1, PREB, PPM1M, NRCAM, ETF1, SPPL3, PLEKHN1, CCDC71, MAPK10, DNAH7, SMG6, DGKZ, ARPP19, SNCA, PRKAR2A, RARG, UBE4A, SIPA1L1, ITGAE, ESAM, NMRK1, RNF168, INPP4B, MRPS21, ZNF341, RPAIN, BAZ2B, SLC35C1, TDRD6, B9D1, TBC1D28, RNF10, TRAIP, EGR4, SPPL2B, CDH16, RGS7BP, CUX2, CACNB2, CLHC1, SELENBP1, DNAJA1, BRWD1, EIF4B, CLIP1, TMEFF2, GABRB1, MPHOSPH10, TRIM35, CDC40, PUF60, TRIM8, FOXG1, TAF5, TEX264, DLG1, NEDD4, TRMT9B, BTBD18, HYI, TNFRSF13C, NCSTN, LTAP1, KCNH3, SNF8, ANKS6, R3HDM2, ABCB9, SUSD1, WDR55, ZNF442, PCDH9, CD47, ASIC1, MATN4, ADAM15, CHRM4, FHOD1, AMN, DYNLRB1, DMTF1, RBM11, BBX, GMFB, NUCLEOLIN, KCTD14, RORA, ADCY3, ZFYVE21, TSPAN18, METTL5, NCAM1, NAA40, TALDO1, SORCS3, PACSIN2, AFF1, STARD7, KCNS3, CALN1, NUCB2, SP4, HECTD1, ANKK1, GRM2, USP19, CDC42BPB, INIP, MAZ, EMB, BSN, EVI5, RAI1, ARL2, TMEM214, UBE2G1, GPHA2, NDFIP2, ERRFI1, DNAJC3, PRPH2, VPS9D1, SPOCK3, SPIRE2, MFAP3, COQ10B, PHF21A, RC3H1, SH2B3, DNAJC5G, RNF145, PFDN1, SPTBN1, ENDOG, CSNK1G1, MED1, PPTC7, NEMP1, CRTC2, PANK1, CBX6, CYP17A1, SLC25A22, FURIN, BABAM2, SNX20, PHTF1, EIF2AK4, DNER, DOCK6, TMPRSS5, CNTROB, CKMT1A, CHRM3, PIGM, DDX60L, MYL6B, NDUFS5, KCNQ5, NFKB1, CADM3, ATPAF2, ZNF101, LHB, RELN, SLC25A27, THAP3, PTTG1IP, OGFOD2, RYR1, CA8, ANO10, ROBO1, NCAN, IP6K2, XPR1, MSI1, TECPR2, ELOVL1, ODF2, DLL3, MAFK, C16orf89, LRMDA, PPP1R1B, EIF3E, CAPRIN1, KCNIP1, SEMA4A, EMC10, CACNA1C
Column: S0033291725102006sup001.xlsx-Table_S17-Table_S17_Result_genes_associated_with_resting-state_brain_activity_alterations_in_schizophrenia_in_first-episode_stage

Genes (1048): NTM, FAM177A1, LONRF1, IDUA, MSL2, PSMG3, SERF2, KNOP1, DPH3, TINCR, FRMD4B, TRIP6, NT5M, CAPN3, ADGRB1, FASTKD1, EMC10, NCKIPSD, TRAPPC9, MCRS1, TP53INP2, VAC14, RBKS, ROBO1, CCDC51, CDH22, CYB5R4, ZC3H7B, USP19, FOSL2, MAD1L1, CBFA2T3, HERC1, RUNDC3B, PLXNC1, PCDHA11, HNF1A, DNAJC19, HDGFL3, FAM135B, PPP1R16B, CYP1B1, MLEC, SMARCD1, DAPL1, ZBTB43, SH3RF1, GABRB1, SPDYE1, HYKK, ACVR2A, RHBDL3, BACH2, CALN1, NPAS3, LRRC56, EP300, NCAPH, SLIT2, MAP4, SIKE1, ITSN2, SLC30A3, SPECC1, PPP1R1B, ZNRF3, TRIP4, SOX2, TNFRSF13C, FAM120AOS, MRPS31, BAG5, SLC25A22, PMM1, ACR, KIF22, REEP3, UHRF1, NCAN, EFHD1, BRAF, BDNF, RRP9, PLPP5, REEP2, GOPC, SRP14, IVD, SNU13, RHOA, SLC68A1, SUN2, IREB2, CARD19, ANK3, TFAP2E, SLC24A3, SRR, MCEE, SNCA, GRM1, C1orf216, YWHAB, GRM8, MDGA2, ESRP2, SMIM12, CNNM2, RPS17, SERHL2, PPP2R3C, EDEM3, NUP88, ERBB4, ITIH4, PLD6, SV2A, FAM222A, SPARC, CIZ1, RIMS3, RBX1, ARL3, PTTG1IP, TKT, TAC3, PIM3, APH1A, ESAM, DDX56, USH1C, LAMB2, EIF3B, AP1B1, SH2B3, EMX1, INIP, INPP4B, DLGAP3, NT5C3A, KIAA1143, LRRC4B, TRAIP, FGR, TMPRSS5, RABEP1, DIDO1, ZNF442, LRSAM1, SLC22A7, ERRFI1, SCARF1, ORC5, DNM1, MAMSTR, EEF1D, GATAD2B, SLC29A4, ERC1, GIT2, BSN, ACTL6B, AGBL5, TIE1, FAM114A2, GABRA5, TNRC6B, MYBPC3, EMB, SLC41A2, CNPY3, KCNAB3, EBNA1BP2, MC1R, MORF4L1, CISD2, DSTYK, OGFOD2, CACNA1C, ELAC2, DND1, THOC7, TNRC18, PXMP4, GTF3C2, THAP3, CKAP5, HTR7, KNTC1, TSPAN18, STARD7, SLC3A2, CNTN2, TLE4, NRGN, MLXIP, ACSBG1, C1orf122, NFIA, XRCC6, TNR, SELENBP1, CHEK2, TCTN1, AGO4, ATP2B2, RCBTB1, CHMP1A, MED8, TBC1D14, GRIN2A, CUL3, ATP2A2, MACROD1, SLC7A6, DDX27, SCN4B, IL6R, MARK2, CLU, DCST2, PSME4, SNTB2, RNF38, ODF2, ANO10, PCDHB3, SNRNP35, FNDC4, BABAM2, SEMA6D, ZNF644, PSMD9, ZCCHC8, LRRN3, ADAMTS8, SGTA, UFSP1, ZNF365, RNF145, SUGCT, GLG1, RPEL1, CNTN4, NFKB1, GFOD1, ITPR1, DGKZ, GIGYF1, COG8, PRPF40A, UBXN6, LARP1, CHADL, RPA1, TMEM127, APBB3, PYGL, SPINK8, PAPSS1, HARBI1, SORCS3, CNOT7, CHLSN, MARK3, IP6K2, PUF60, EIPR1, ADCY3, KCNS3, SYNJ1, OSBPL3, TEX264, AKAP5, AP5B1, BRWD1, CHRM3, PRICKLE2, PREB, GLTP, USP4, CDADC1, POLDIP3, ADAM15, BRD1, HYDIN, ZDHHC5, TMX2, KIF21A, CCP110, IFT172, MYL6, MYO1D, KYAT1, GID4, ZW10, PANX3, MIS12, LTBP3, LGALS9C, SBNO1, TEKT2, SETDB1, GNE, RNGTT, RASGRF1, LSM1, ELOVL1, FXR1, UBE3B, ADAMTSL3, ITGB7, PRKAR2A, COL8A2, ANKS1B, FAAP100, ATPAF2, ZNF608, CRTC2, NSUN6, ASTN1, THRB, DRG2, PRMT7, C15orf40, VWA8, ADTRP, CALHM2, MSANTD2, APBA1, NRCAM, TRMO, NRAS, PRPSAP2, VPS37B, PHF13, BCL2L12, PRPH2, CDC14A, ATP6V0E1, TDP2, GPATCH11, DNAJC3, HMGCR, ADAM22, PARD3, KCNC1, KLF6, ACACA, ANKRD13A, HRAS, PTPMT1, ABHD2, PITPNM2, VPS29, MARCKS, FANCL, ADSL, HYI, PLK2, NPIPB11, INTS3, DSCAML1, OXNAD1, PHF24, ARHGAP1, TCN2, TMEM59L, TSEN2, MMP9, ADGRB3, SLC43A2, CREBBP, GTF2A1, PRPF8, PTPRZ1, PRPF3, LHB, JMJD1C, KCNS1, CHST12, MSI1, CDAN1, PGM3, BTBD18, MYBBP1A, PCGF5, TYW1B, DGCR8, TRIM9, R3HDM2, DAAM1, ACYP2, NUP160, EFNA5, DERL2, C16orf89, PBXIP1, CTCF, UQCRC1, PDE4D, MYO1C, PYCR3, GIGYF2, STAG1, YPEL3, SEMA4A, NAA11, PPIH, SYT13, ANKS6, STAB1, RPL23, EDC4, GATAD2A, FIMP1, PITPNB, CDCA5, PPIP5K1, GPM6A, CROT, PCDHB4, MYO15A, RLBP1, CBX6, CERS5, KCNJ9, SPPL2B, ZNF577, BAD, DEAF1, BRSK1, RPL7L1, DGKG, DBF4, CHRM1, TSNARE1, DPYD, PCDHB2, ZNF407, PPP2CB, CLP1, MITF, TYW5, ARIH2, ERBB2, NUBPL, RPTOR, PSMB10, BTBD7, ACOX1, GALNT10, DNAJB5, GNL3, DGCR6L, ADAMTS7, MAPK10, SRRT, TMEM214, DNAJC2, ATG13, DIABLO, VPS9D1, EVI5, DENND2A, ZMYM1, ADAMTS2, KCNB1, CDC40, SPHK1, LRCH1, SIMC1, SLC39A8, ALDH5A1, TMEM120B, NACC1, PHF2, ASB6, AP3B2, RNF168, OSTM1, CSDE1, TUBGCP4, UGCG, ASH2L, GRM3, GALNS, ASS1, CENPT, MED27, LPAR2, KIAA0319, CYSTM1, WDR82, GRAMD1B, MTHFD2, SHANK2, SMTN, GLS2, SATB2, METTL5, USP13, DNAJA1, NUP50, ABHD5, OST4, FKBP1B, CNMD, ABCC8, RARG, ZNF354C, PRKD1, RTN4R, ATAD3A, TTLL1, LY6E, RAD54L2, DDX55, GSTK1, PUS7, DHX35, AHCY, DENND4B, NPTXR, B3GAT1, CDC42BPB, SPATA24, MON1A, NUS1, OTUD7B, GABRA2, OTOF, SELENOH, CREM, FSIP1, NIP7, SELENOK, CA8, NCAPD3, ARFGAP3, SIRPB1, DCAF8, PRSS35, FAM216A, SEMA4C, RERE, ATG16L1, TMCO6, ZNF35, ARHGEF17, TANC1, MYO16, SETD5, SLC9A5, DOC2A, MRPL47, PTPRF, CALB2, HPF1, PPP1R13B, SPATS2, KCNQ5, FSTL1, SYT5, SMDT1, HAPLN4, TSNAXIP1, DDX60L, MOB3A, RINT1, SLC12A4, NPY, SLC25A27, PPIB, SND1, ABCB9, BCL7A, CUL2, MYH15, YTHDF2, SHISA5, IBTK, EIF5, BORCS7, CRELD2, MYL6B, URB2, DLL3, TXNL4A, NEK1, ZSCAN29, TMEM219, CLEC2L, DNAJC5G, MROH5, UBXN2B, TBC1D5, ZMAT2, IGFN1, MDK, KCTD10, MKLN1, GLDC, CDC20, PKNOX2, ZNF721, DOT1L, SREBF2, SEMA6A, SPR, RAB10, SLC27A3, ZDHHC8, CDK2AP1, SZT2, SLC8A3, ITCH, FBXO25, DTWD2, C1S, CPNE7, NDUFAF3, VRK2, CCNL2, ENOX1, TRPC4, KLHDC8B, SLC5A10, KDM2B, PPDPF, ACE, YOD1, TDRD6, EML6, PLXNA4, ATXN7, RAB3C, PTK2B, CCDC68, UBE2L6, ATP6V0A2, RPAIN, KLHL21, WDR17, NUDCD1, LY6H, ATAD3B, NFATC1, DYNLRB1, DPYSL5, ZDHHC2, SUMO2, TECPR2, FAM120A, RMP24, PLD5, METTL15, ADCY7, HIPK1, PPP2R5B, ST3GAL3, ZBTB44, ARNT2, GABRG2, PBX3, UBP1, TRPS1, CKMT1A, SLC4A9, CCDC112, ADPRHL1, DHRS7, PPTC7, LRMDA, MAP7D1, PDIA3, MFAP4, AMT, METTL21A, ANKFY1, CEP170, PLCL1, SPTBN1, PPM1F, CNTNAP5, HARS2, FMN1, TEX9, PEX10, RAB11FIP5, CCS, PLPBP, CHRNA2, SON, LCAT, TAF5, PEX6, ADGRV1, PGAP1, CENPM, PCGF6, HSD17B4, ADGRL3, ADCY2, C2orf69, TSG101, MEI1, CSNK1G1, TM6SF2, QTMAN, CEBPZOS, MED1, SHMT2, FIP1L1, CA14, NUCB2, ZNF276, DBNDD1, ZNF443, TNFRSF14, COMT, GSTO1, SIPA1L1, MAP3K9, SLC45A1, SIAE, TP53BP1, SLC5A6, AVL9, ARL5B, ABCB1, RNF10, CDH12, RABGAP1L, RRP7A, CABP1, JAML, UNC5D, ZNF280D, SLC43A1, BEND6, RAB2A, ARPP21, TTC12, ANKRD28, FES, UBE4A, MAFK, LINGO1, LRRN2, CCDC6, FOXP1, RAI1, ZNF445, NAGA, PLCH2, AGBL4, MFAP3, PENK, COPS3, HIRIP3, APEH, CERS6, CADM3, PARP8, ARPP19, ANKHD1, NUP188, FHOD1, NT5DC2, GMIP, CDK12, ELAVL4, TMEM161B, SNX20, TMEFF2, CTNNA1, GANC, RASIP1, ENG, TMIGD3, MVP, MOCS1, FAXDC2, GMFB, C12orf76, STAT6, POC1A, GMEB1, TOX, PDE6B, CAMK2B, PUM1, COQ7, BRINP3, SF3B1, PSD, MAU2, NFATC3, XPR1, DRD4, AKAP6, PRKD3, IER5L, SLC19A1, MAPRE3, DISP2, DZIP1, WDFY1, SIPA1, ARMC1, MAPK7, UFL1, RILP, CHCHD7, CNOT8, TRPM3, PEA15, ARRDC3, CCIN, PACSIN2, ALDOA, CASP4, C1orf54, MST1R, HIP1R, MPHOSPH9, P2RX3, MYEF2, MATN4, RASL12, NCOR2, YJEFN3, BCAS2, HSP90B1, SUSD1, DENND6B, XBP1, ANP32E, CDH11, ARPC3, NISCH, NMRK1, HECTD1, ECSCR, STARD9, B9D1, ABCD2, PHTF1, SPATA33, PBRM1, PRKCD, ME1, MAP3K11, NUTF2, SLC26A6, CGREF1, TRIM35, SLX4, PCLO, GDPD3, DENR, ELL3, NDUFA2, CNPPD1, DNAJC18, SETD6, RANBP10, SPCS3, EPN2, ELFN1, SIGMAR1, IFT57, CDK5R1, RASA3, NPTX1, SLC7A6OS, ELP1, GALNT17, DDB2, GSDME, ASPDH, LIN7B, MRPS21, CREB3L4, TRMT9B, PTBP2, RGS16, PTPRC, ALG8, SPPL3, NRG2, AFF1, KMT2E, WFDC12, PPP1CC, TMTC1, FAM221A, KIF15, LRRC4, CBR4, AQP6, AGO3, TOP3B, FANCI, INA, CREBRF, RTN1, FOXG1, MSH6, CUL4A, YWHAE, ACO2, JAM3, MAZ, EIF2AK4, ELOVL7, SCFD2, TCHP, TCF4, KCTD2, DRD2, UBE2Z, CDS1, HSDL2, PANK1, SNX8, KIAA1549, MRPS33, SUFU, CAPRIN1, EGR4, CACNB2, NSD3, GPR88, LAG3, KLC4, ENDOG, PTPRT, SPATS2L, TIMM10, RELN, SPTSSB, HCN1, GGT1, MVD, MAPK8IP1, RILPL2, GOLGA8A, SLC7A10, CTSF, DCAF1, AGO1, IRF3, CDO1, DNM2, RNF215, SLC39A3, PRDM11, EEF2K, MANBA, LAMA4, SP1, COPS6, USP31, MAPK3, METTL9, PCBP4, RPL12, RC3H1, NPHP4, SIPA1L3, NRG1, KCNN3, SH3GL3, NDUFA13, ATP9B, PCBP2, EXOC4, RPL13, NDUFS5, TRIM8, ZNF638, WIPI2, TCF25, CTDP1, ATOX1, CUX2, DNAH7, DDHD2, THOC5, GOLGA4, KLC1, PLB1, UBE2G1, SFXN5, TRAF3IP2, CTRL, NCAM1, UBE2D3, MYO5C, RGS14, CPNE8, ZNF93, L2HGDH, SPIRE2, RORA, ZMIZ2, PARN, PCNX1, PPM1M, RBFA, SLC61A1, MAP1A, ZNF232, ZNF589, ZFYVE21, SNX32, SFPQ, SLC9D1, PACSIN3, RYR1, FGD3, NQO1, TRPM7, ZNF592, DGCR2, MRPS30, WDR81, RTKN2, TPM3, GABRA4, ETF1, ACTR1A, NCAPH2, GRIA1, MAPK1, UBE2D2, GTF3C3, FDFT1, SLC35C1, STRN, STXBP3, PSMB2, EPB41, C6orf62, CORO1A, MYO5A
Column: S0033291725102006sup001.xlsx-Table_S18-Table_S18_Result_genes_associated_with_resting-state_brain_activity_alterations_in_schizophrenia_in_chronic_stage

Genes (441): NACC1, SMTN, INPP4B, GLS2, TAC3, ADGRV1, TMTC1, TAF5, DNAJA1, CADM3, TCN2, DPYSL5, UBP1, BORCS7, NUCB2, BDNF, WDR82, PRICKLE2, VPS9D1, CALN1, YTHDF2, ELOVL7, DLL3, UBE2D2, SHISA5, FKBP1B, PEA15, MRPL47, TRPM3, SORCS3, FMN1, KIAA1549, ARPC3, TCTN1, NRGN, CBFA2T3, ENG, DBF4, RPL12, RHBDL3, CAPRIN1, ANKRD28, PARN, NSD3, SIKE1, PHF24, RUNDC3B, RANBP10, EEF2K, FGR, ARPP19, PRSS35, DCST2, CCDC51, KCNC1, SMARCD1, FOXP1, SHANK2, CNOT7, ZNF644, LAG3, ANP32E, HPF1, BEND6, GOPC, CRELD2, PRPH2, OST4, ADAM15, AKAP5, ELFN1, MSI1, RYR1, SPTSSB, RGS14, KIF21A, GPR88, RNF168, NFKB1, NT5C3A, DBNDD1, PRKCD, DNAJB5, YWHAB, RAI1, SPATA33, ERC1, ARHGAP1, ABCC8, STARD7, CDC40, SH3GL3, USP13, ELAVL4, ACVR2A, SCARF1, ETF1, DIABLO, KLC4, ADTRP, SPPL3, PSD, PMM1, PCLO, SLC30A3, PLCL1, ZW10, TIMM10, ZMIZ2, UQCRC1, SFPQ, ANK3, PLK2, C2orf69, MOCS1, ZFYVE21, FNDC4, TRIM8, SIAE, MACROD1, RC3H1, HCN1, PPP2R3C, CDADC1, TDP2, KCNQ5, LIN7B, ZNF721, NPY, FANCI, CHRNA2, MKLN1, ASTN1, DND1, ADPRHL1, SNX32, DLGAP3, RILPL2, CYP1B1, PPM1M, DNAH7, ADGRL3, ZNF276, CBX6, REEP2, GABRB1, PARP8, P2RX3, MYBPC3, CEP170, GABRA2, SYT5, CNNM2, FAM216A, LRRN3, SNRNP35, VWA8, MYL6B, SELENBP1, CACNB2, TP53BP1, PGAP1, PITPNM2, LARP1, CKMT1A, INTS3, C16orf89, GABRA5, TMEFF2, ERRFI1, TM6SF2, MAFK, SLC4A9, CHRM1, TINCR, CERS6, MTHFD2, RORA, FOXG1, RLBP1, ELOVL1, ODF2, EMC10, PUM1, TMEM127, MROH5, MYO15A, KIF22, CPNE7, HNF1A, GFOD1, CARD19, CUX2, FIMP1, MAPK3, CCDC6, ESAM, TRPC4, FAM120A, SLC25A22, DHX35, VPS29, MOB3A, SPECC1, ECSCR, IGFN1, ZBTB44, KCNAB3, NMRK1, HARBI1, EGR4, MED27, INA, HIP1R, ACE, SIRPB1, PBRM1, PLPBP, ATP6V0A2, TRAIP, RRP7A, PTPRF, SLC7A6OS, DNAJC3, ELAC2, CORO1A, ADAMTS8, NPTX1, SUFU, RPL7L1, HMGCR, SUMO2, IP6K2, TLE4, PSMB10, ABHD5, SLC39A8, SZT2, CHEK2, MANBA, SPTBN1, TMEM214, YJEFN3, RBKS, ACYP2, DGKZ, USH1C, SLC25A27, RILP, DYNLRB1, MFAP3, ARRDC3, ABCB1, PENK, SH3RF1, CDS1, ST3GAL3, CRTC2, NRG1, ANKS1B, RPAIN, STRN, SEMA4A, GRAMD1B, GMFB, TPM3, MARCKS, ZNF577, CDC42BPB, SNX20, MORF4L1, NUP88, SLC5A6, NRCAM, CREBRF, AGO1, PPP1R1B, ABCD2, CDH11, KCNJ9, BSN, UBE2D3, EVI5, SIPA1L1, GDPD3, HAPLN4, MAPK1, DHRS7, TMPRSS5, DPH3, PLPP5, HSP90B1, GABRA4, ALG8, ZDHHC2, TNRC18, ATPAF2, KLHL21, SMIM12, NISCH, BABAM2, RNF10, BRWD1, EIF2AK4, SRR, DERL2, METTL5, UHRF1, GATAD2A, PRKD1, ANKS6, NT5DC2, KCNS3, MAZ, WDR17, CSNK1G1, VPS37B, GABRG2, SPIRE2, GPATCH11, ADGRB3, PARD3, CCDC112, CHRM3, CHLSN, DRD2, RAB11FIP5, USP31, METTL21A, ROBO1, CBR4, CAMK2B, ADSL, MARK2, UBXN2B, ADAM22, METTL9, PTPRZ1, PLB1, TXNL4A, NDUFA13, CLEC2L, ITSN2, DNAJC2, LY6H, TEKT2, EMB, PACSIN2, KCNS1, LRRN2, NCAM1, RTN4R, UBE4A, RPL23, MED8, CREM, SLC68A1, RAB2A, INIP, TECPR2, TIE1, CDK2AP1, TDRD6, PPTC7, AGBL5, TBC1D14, ADCY2, PUF60, RERE, TKT, EBNA1BP2, OGFOD2, SFXN5, SUSD1, PRKAR2A, KCNN3, B9D1, GPM6A, NDUFS5, ARNT2, FIP1L1, PCGF5, PXMP4, SLC7A6, IL6R, TYW5, TEX264, GRIA1, PCNX1, AQP6, SLC5A10, DEAF1, TEX9, ZMAT2, SPPL2B, ZNRF3, NT5M, AFF1, GSTK1, SLC29A4, NPTXR, ARL5B, CSDE1, ZNF442, RGS16, CDO1, PTBP2, NUBPL, FXR1, GRM3, LINGO1, ENOX1, CGREF1, HRAS, TRIM35, RNF145, LRRC56, SPHK1, SLC43A2, FSIP1, CTDP1, LY6E, TMCO6, SPINK8, CASP4, AKAP6, ZDHHC5, SLC35C1, SP1, SNCA, NCAN, TCHP, SEMA6A, GLDC, LRCH1, B3GAT1, WIPI2, IRF3, CDK12, CERS5, THRB
Column: S0033291725102006sup001.xlsx-Table_S19-Table_S19_Result_genes_stably_associated_with_resting-state_brain_activity_alterations_in_schizophrenia

Paper: PMC12551581
